Paper: PMC12137850
Source: Rummagene, which extracts columns of genes from supplementary tables. Genes are given as human symbols even where the study used another organism, and not in the table's order.

Column: 18_2025_5747_MOESM3_ESM.xlsx-data-gene_name
Genes (167): CDK18, SERPINB12, HLA-B, ITGA6, SCAMP2, SCARB1, EBP, TMEM33, FAU, LPCAT1, NUDT21, HSD17B12, EIF3E, ANXA2, KIAA1671, KRT2, SPRR2A, RPL38, ITGB2, CSTA, TUBA1B, UBB, TM9SF2, ITGA7, CHID1, SEMG2, IARS1, PTDSS1, MCM3, ATP5F1A, AVL9, HSPA5, ATP5MK, HLA-DRA, RPS7, MATR3, TNPO1, CD79B, RPL36A, CD81, CD70, HSPD1, SLC1A5, SART1, HLA-A, CD74, TNPO3, RPL23, HSPA9, IPO5, KPRP, SLC25A4, HNRNPU, TUBA4A, HSPA8, TSPAN18, KHDRBS1, CSE1L, LORICRIN, HSP90AB1, ATP1A1, H1-2, RPS23, DDX1, MARS1, LPL, ATP2A2, TUBB4B, G3BP1, ITGB1, FABP3, CEP295, CANX, PPIB, LYZ, TMX3, HMGA1, CLGN, RPL31, PDIA6, MS4A1, UNC13D, HNRNPM, HNRNPK, EEF1A1, SEMG1, TUBB, ACAD9, RPL23A, DHX9, HLA-C, CD37, NCCRP1, CD180, RPS13, SBSN, PRDX1, CPSF6, IPO7, HNRNPH1, DDX3X, SEC61A1, EPRS1, HLA-DQA1, PKP1, SLC7A5, BST2, ATP5F1B, ATP5PO, CD151, IPO11, CAND1, RPS15A, PIP, GANAB, RPL37A, TFRC, ACTB, TM9SF3, SLC25A5, GAPDH, ITGA3, SLC3A2, PHB2, DNAJA1, TOP1, RTCB, SURF4, DSP, DCD, KPLCE, FCRLA, RETREG3, CLDN23, CLU, SLC16A1, RTN3, HSP90B1, RPL22, MCM5, DSG1, KPNB1, SNRPA1, VDAC2, TUFM, HM13, CD38, RPL35, RTN4, ASZ1, ARG1, HLA-DQA2, JUP, SLC25A3, RPS3A, HLA-DPA1, HACD3, SCD, DDX5, GALK1, XPO1, DDX17, ATP5F1C, LRRC32, SLC25A6, CYB5B, SFPQ
